Paper: PMC11141878
Source: Rummagene, which extracts columns of genes from supplementary tables. Genes are given as human symbols even where the study used another organism, and not in the table's order.

Column: jciinsight-9-178859-s041.pdf-5-Antigen
Genes (5): FUT4 CD14 PTPRC CD19 NCAM1

Column: jciinsight-9-178859-s043.xlsx-S1_scRNA_Cluster_Markers-gene
Genes (1026): RASGRP2 ANXA11 STAT4 RPS29 TCIRG1 LILRB2 IFITM1 POLR2L CD22 LBH MT-CO2 NAV3 CYBA RESF1 SCAND1 STK4 MYL12B SNCA LGALS13 ANXA1 CD68 NRP2 PLEK GSTO1 ADAM28 MTSS1 RPL15 CX3CR1 SEPTIN7 RPL22 CCND3 PPP1R15A CALM3 DNAJB1 RPS24 CLEC2D TPT1 SLC16A3 PLK2 COMMD6 COL19A1 OST4 RAD21 CLEC2B RPL32 RUNX3 CST7 IFI30 HSPA5 CHCHD10 CEMIP2 VAMP2 ACAP1 RPL7 KNL1 SLC1A3 MKNK2 BLVRB IER5L BTG1 TKT CALM2 VAMP8 HMGB2 PIP4K2A IL10RA ANP32B CKAP2 RHOA MCEMP1 SNX2 STIP1 CBLB PDE4B DLGAP5 RTTN REL PRELID1 SNAP23 MGAT4A COX6B1 WIPF1 CSF1R GBP5 RGS2 PTPN4 RPS3A LSM7 PADI2 VMP1 RPL23A SULT1A1 RPL4 CDKN1B LCK LPCAT2 APOBEC3A RAB5IF RPL36 FCRLA DBI S1PR5 TIMP1 SLC8A1 SEC61G TFRC KNSTRN TNFAIP8 STK10 CIITA CDC20 TUBA1C MACF1 COTL1 GPSM2 TUBA4A RPL37A SHTN1 PIM2 TMEM176A RPS2 KIF22 CKS1B CCNB1 LITAF CFD DEK RAC2 ZYX THBS1 CD3E GZMM HCST LDHB CRIP1 METRNL LCP2 IFNGR1 NFKB2 SH2D2A LST1 CST3 HSPE1 KLF6 ITGA4 RNF213 RPS28 ATP5MG PGD FGR APRT TCF7L2 ADD3 ITGAX MS4A1 PTTG1 ANXA2 CEBPB TMSB4X RPL38 CMC1 HSP90AB1 BIRC5 C12orf57 ANP32E RPS7 ARHGDIB CD44 NUSAP1 SPOCK2 PLBD1 ZFAND5 RABAC1 S100A12 RGS21 ALOX5AP PFDN5 LAIR2 RNASE2 RPL10 SSH2 FCER2 CTSL SMC2 NHERF1 MARCKS GOLGA4 NPM1 ATP5MC2 TXN CYFIP1 BAG3 EIF4A1 H4C3 SLCO2B1 NOTCH2 CNBP PYHIN1 CHD9 IFRD1 ITM2A KIF20B PARP1 MT-ND5 TOMM7 SERPINE1 EEF2 C9orf72 CLEC12A MAZ YBX1 RALGPS2 PRC1 MT2A S100A4 PLXDC2 DNAJB13 LSM5 H2AX NSD2 FCGR1A PLP2 RPL18A DUSP1 PSME1 LAMTOR5 NAV2 H2BC18 KTN1 CTSD PLIN2 ADM HSPA6 ITM2B CEP55 DYNLL1 KLRC2 FCRL1 VSIG4 CHPT1 APLP2 WSB1 SORL1 ANLN APOC1 SEPTIN1 SRGN CD96 NUCKS1 ZCCHC7 CIT RPL22L1 RPL21 RPS19 EEF1B2 AP1S2 UBC ERP29 GNB2 PTMS FAM107B LMO7 RRM2 LIPA TLE5 BCL6 UTRN ID2 RPL41 LY6E PHACTR1 TAGLN2 COPE CD8B SPTBN1 SEPTIN9 PDE7A RGS16 ABHD17A SERP1 EIF2AK3 AHSA1 RAB30 SUN2 TNFAIP2 CCL8 CD3D SNX3 LTB HINT1 CCL4L2 IFT25 DUSP11 SYPL1 RPSA2 RPS13 CD79B TUBA1B JAK1 AHNAK LHFPL2 IFITM2 CD52 DMXL2 EPB41L2 LIMS1 COX6A1 EBI3 RPL34 JUND CDKN1A MAF RPL23 SMCHD1 LPAR6 RPL36AL RPS11 CNOT6L NFKBIA S100A11 CCNB2 FCGBP MNDA VEGFA CD83 MT-ATP8 IFITM3 MYH9 SOCS1 FKBP1A TRAF3IP3 KIF2C HLA-C RPS4X HLA-DRB5 IRF1 GIMAP7 FCN1 PGAM1 IQGAP2 RPLP1 MT-ND4L SLC2A5 DOCK8 CLIC4 KPNA2 UXT RPL18 RCSD1 HNRNPA1 SOD2 H1-4 TSC22D3 TMSB10 ABRACL LIME1 TYMP IL2RG COX4I1 DENND3 GABARAP MYO1E IL7R FBL RGS1 NPC2 RBL2 AURKA CCL3 SEPTIN6 CD72 PRF1 FCER1G ANAPC16 DUSP6 CSTA SLC38A11 TPD52 RNF144B CCL4 TNFRSF1B MBNL1 ISG20 IRAK3 BHLHE41 ETS2 SRP14 CD81 GNG2 DUSP2 HLA-B FKBP11 GLIPR2 CD2 SLC2A3 UCP2 IQGAP1 SPIB NKG7 H3C2 GLUL BUB1 DUSP21 COBLL1 KIF14 MT-ND4 COA1 ID3 RPL31 CTSB HSD17B11 KIF20A SSR4 ITK TACC3 CDCA3 RPLP2 TMA7 HAMP SOD1 HLA-DPB1 H2AC6 ATP5MJ PRDX5 RPS5 FXYD5 MT-CYB CCR7 HSBP1 PDK4 ELOVL5 C5AR1 TMBIM6 C1QA PPDPF LGALS1 BLOC1S1 H3-3A HLA-F THEMIS LEPROTL1 TREM1 YBX3 UQCRH IL32 BIN1 CD247 TNFAIP3 S100A8 PSMB9 TPI1 HMGN2 UBA52 RPS18 RPL36A SYNE2 SEC61B MAP3K1 LRRFIP1 CD82 FYN SRGAP2 H2AZ1 CORO1A TNFRSF13C SERPINA1 CPNE3 CLIC1 UBE2C PLK1 MEF2C CCT3 PSMB3 RPS4Y1 ZFHX3 NDUFA13 SEC11A BLK RPS12 FOLR2 HNRNPU RPL11 SNRPD2 MYO1G TSPAN13 PSMA7 NCF2 EEF1D DNAJB4 LY86 HNRNPA2B1 ACSL1 EIF3F CD8A RPS9 RAN CD300E RPL6 PRDM11 SMAP2 IL1A CTSW RAC1 GTSE1 NACA2 XCL1 ELOB RPL35 CKAP2L RPS25 EMILIN2 HEBP2 H2AJ CFL1 CD63 HSP90AA1 ASPM ARHGAP22 NINJ1 CYB561A3 LMNB1 PSMA6 LAPTM5 UBALD2 RPL29 CIB1 EIF3H MT-ATP6 CISH NDUFS5 NOP10 SLC38A2 CD74 ANXA5 NIBAN3 TUBB4B P2RY10 SLC11A1 TMEM167A NKTR CD55 SLC25A5 EIF3E CFP HSPA1A LRRK2 RPL5 COX7C S100A10 HLA-DQA1 MYBL1 SMC4 AP2S1 MEF2A TMT1A OAZ1 PGK1 DCTN3 TMX4 CKAP5 TBC1D10C PKM HMGB1 RETN BRI3 ITPR2 PCBP1 ANXA6 KLF2 TROAP ATP5F1E RNASET2 CD36 VCAN NDUFA2 ARF6 ZNF107 CHCHD2 BACH2 PTMA RPL26 C1QC BIRC3 CACYBP MXD1 CYFIP2 HLA-A TC2N EGR1 IL6ST CENPE FCMR RPS15 TSPO COX7A2 FTH1 IER2 PPIB TMEM123 ATP6V0C S100A9 VIM RPLP0 AREG SYNE1 UBL5 CD19 ZEB2 EIF3K CD24 KCTD12 PRR13 MIF JUNB TPM4 QKI RPL13A KLRC1 EMP3 EEF1G CDC25B ARHGAP26 NR4A1 NOP53 LY9 CD14 STMN1 PAXX PLEC VPREB3 ETV6 BACH1 CNN2 PSAP RPS27A UBE2S RPL9 GSTP1 PLAAT4 CXCR4 GNG5 FKBP4 CD48 HADHA COX7B FOSB SH3BGRL3 LTA4H KLRD1 PTTG1IP EIF3L NAA38 COXFA4 CYBB ARGLU1 PFN1 HLA-DPA1 AKNA GPX4 DDX5 GZMA CDCA2 NAMPT COX8A BUB3 HMOX1 CEBPD GRINA SGO2 OTUD1 PLAUR GZMB SLC25A6 CH25H GUK1 PITPNC1 ARPC2 LILRA5 BCL11A OLR1 TPM3 HMGB3 A2M APBB1IP C3 NFKBIZ MTPN AGTRAP RHOH AHNAK2 KLF4 EVI2B CDKN3 HLA-DQB1 SFPQ TASL ACTG1 RPL17 ARPC3 AIF1 ST13 SOCS6 NCF1 LPL CENPF STAT6 SAMHD1 PYCARD RPSA SYNGR2 EFHD2 RPS20 SELL SPP1 SCIN PHB2 EREG IER5 PRDX6 SKP1 APOC2 HSPB1 ALDOA RPL37 MT-CO1 UBB ACTB CARD16 GMFG MAFB TNFSF13B RHOB SYTL3 ZAP70 RNF149 CXCR5 FABP5 FLNA NME2 CD3G ARAP2 RPL3 BMP2K ETS1 TPX2 PRDM1 CXCL8 MDFIC SH3BP5 HLA-E ARID5B CYTIP HP1BP3 SEL1L3 FGFBP2 RPS3 NACA CFLAR FAU KLRK1 DST GDI2 UQCRQ ARHGAP11A SH3BP2 LTC4S ATM AFF3 EZR PLPP5 MRPS6 LBR LGALS3 INPP5D PKIG CD7 CCL3L1 HERC5 ROMO1 CSTB CD40 MT-ND3 LDHA STXBP2 DICER1 GZMK STK17B EIF1 CCNI H1-3 CCL5 JUN YWHAZ BCL2 MZT2B GSTK1 THBD JARID2 CDCA8 ENO1 DOCK4 VASP MIS18BP1 PTPRC CD37 TYROBP S100A6 UQCR11 MYL12A HLA-DRA FOXP1 DNAJB12 C1orf162 RPL8 P2RY12 HMGN3 COX6C GZMH RIPOR2 RPL7A SGK1 ATP5MF TUBB CLU CCDC88A RPS26 ATP6V1G1 BANK1 H1-10 H1-2 RPL24 SPI1 NCAPG SUMO2 RPL19 SERPINB1 SKAP1 SLC4A7 GLDN LFNG PPP2R5C FAM111A GADD45B HLA-DRB1 DNAJB11 NCAPD2 TNF LGALS12 IFT57 RPS16 VPS13C CKS2 SSR2 CDK1 RPS8 CALM1 FOS H3-3B RPS27 BCL2A1 CD163 CNIH4 CD79A PAG1 ST6GAL1 RPS21 SARAF ARLN ADGRE5 NRIP1 MT-ND6 CD99 RGS10 EHBP1L1 ZFP36 RPL27 HERPUD1 PRKCH RORA H2AZ2 H1-5 CELF2 POMP RPL13 MT-CO3 BTF3 MT-ND2 NUP214 ICAM1 CHST15 PECAM1 HOPX RACK1 HTRA1 CCNA2 IER3 CNTRL NDUFA1 EMB ICAM3 CITED2 SNX9 RBM38 RPL12 STAP1 SP140 LYZ SDCBP SPON2 POLR2J3 TOP2A RPL35A CCL2 RPS14 AGFG1 RNASEK RPS15A IL1B TRAPPC5 NUDC EEF1A1 ARL6IP1 PLAC8 COX5B TMIGD3 FCGR3A G0S2 ZFP36L2 HSPD1 NICOL1 RGS11 S100B MKI67 LSP1 RASSF4 SLC38A1 KIF11 IKZF3 UQCRB TGFBR1 PTP4A2 PRKCB SERF2 CD84 APOE CD69 RPL27A TSPAN33 RPL28 CDKN2C NFKBID SUB1 GPR84 NDUFB9 HVCN1 PARP8 TXNIP RNF181 FRMD4A CEP350 FYB1 MARCKSL1 AKAP13 MT-ND1 UPP1 RPL14 PNRC1 EIF4B RPS23 SRRM2 TMEM176B ARPC5 RPS6 B2M TALDO1 FTL RUNX1 ARL4C SAT1 PPIA STK17A CR2 CAPNS1 KLRB1 HSPA1B SLC43A2 HSP90B1 DDX17 HSPA8 GAPDH ADK RPL39 GNLY ZFP36L1 HMMR LIMD2 PDLIM1 PLTP CTSS LILRB1 P2RX5 FPR1 OXNAD1 TREM2 RPL30 TMPO NAIP CCDC88C TCL1A CUTA FCHSD2 PCLAF MYL6 MS4A7 HLA-DOB NUF2 ATP5PD JPT1 SLC5A3 RPL10A DNAJB6 LCP1 LYST C1QB DDIT4 HSPH1
